Paper: PMC6542856
Gene lists read by software from the paper's tables and supplementary files (Rummagene). Names were converted to human gene symbols, whatever the organism studied; row order is not kept.

Column: 41467_2019_10319_MOESM3_ESM.xlsx-Figure_4A-Figure_4A; 41467_2019_10319_MOESM3_ESM.xlsx-Figure_6A-Figure_6A
Caption: Source Data
Genes (20): CCL2 CCL26 CCL3 CCL4 CCL5 CXCL10 CXCL12 CXCL14 CXCL2 CXCL9 IFI44 IFIT1 IL10 IL15 IL18 IL2 IL6 IRF7 ISG15 RSAD2

Column: 41467_2019_10319_MOESM3_ESM.xlsx-Figure_6C-Figure_6C
Caption: Source Data
Genes (6): CXCL10 IFI44 IFIT1 IRF7 ISG15 RSAD2

Column: 41467_2019_10319_MOESM3_ESM.xlsx-Figure_6C-Unnamed_5
Caption: Source Data
Genes (10): CCL2 CCL26 CCL3 CCL4 CCL5 CXCL10 CXCL12 CXCL14 CXCL2 CXCL9

Column: 41467_2019_10319_MOESM3_ESM.xlsx-Figure_7A-Figure_7A
Caption: Source Data
Genes (7): CCL2 CCL3 CCL4 CCL7 CXCL10 IL10 IL6

Column: 41467_2019_10319_MOESM3_ESM.xlsx-Figure_S1A-Figure_S1A; 41467_2019_10319_MOESM3_ESM.xlsx-Figure_S3A-Figure_S3A
Caption: Source Data
Genes (20): CCL2 CCL26 CCL3 CCL4 CCL5 CXCL10 CXCL12 CXCL14 CXCL2 CXCL9 IFI44 IFIT1 IL10 IL15 IL2 IL6 IRF7 ISG15 RSAD2 TGFB1
